Paper: PMC12870030
Source: Rummagene, which extracts columns of genes from supplementary tables. Genes are given as human symbols even where the study used another organism, and not in the table's order.

Column: 12879_2025_12499_MOESM1_ESM.docx-0-Spearman_correlation; 12879_2025_12499_MOESM1_ESM.docx-0-Unnamed_4
Genes (5): IL6, IL10, IL1B, IL17A, IL5
